Paper: PMC7769135
Source: Rummagene, which extracts columns of genes from supplementary tables. Genes are given as human symbols even where the study used another organism, and not in the table's order.

Column: fchem-08-602162.nxml--Unnamed_0
Caption: 2012; Rudolph and Klostermeier, 2015. Structural studies on DDX helicases, reported in Tables 2, **3**  Structures of DDX helicasesDDX1DDX3XDDX5/p68DDX6/p54DDX10DDX17DDX18DDX19BDDX20DDX21DDX23/Prp28DDX25DDX41DDX47DDX48/eIF4AIIIDDX50DDX52DDX53DDX58/RIG-1
Genes (11): DDX52, DDX53, DDX10, DDX47, DDX41, DDX20, DDX18, DDX5, DDX17, DDX3X, DDX25

Column: fchem-08-602162.nxml--Protein
Genes (14): DDX18, DDX20, DDX17, DDX41, DDX19B, DDX21, DDX3X, DDX10, DDX25, DDX50, DDX53, DDX1, DDX52, DDX47
